Paper: PMC6668730
Gene lists read by software from the paper's tables and supplementary files (Rummagene). Names were converted to human gene symbols, whatever the organism studied; row order is not kept.

Column: v1.xml-Table_1-Classification
Genes (45): EEF1AKMT2, EEF1AKMT3, EEF2KMT, EZH1, EZH2, KMT2C, KMT2E, KMT5A, MECOM, METTL21A, METTL21C, METTL22, NSD1, NSD2, NSD3, PRDM10, PRDM11, PRDM12, PRDM13, PRDM14, PRDM15, PRDM16, PRDM2, PRDM4, PRDM5, PRDM6, PRDM7, PRDM8, PRDM9, SETD2, SETD3, SETD4, SETD5, SETD6, SETD7, SETDB1, SETDB2, SETMAR, SMYD2, SMYD3, SMYD4, SMYD5, SUV39H2, VCPKMT, ZNF408

Column: v1.xml-Table_1-Full_Name
Genes (53): EEF1AKMT2, EEF1AKMT3, EHMT1, EHMT2, ETFBKMT, EZH1, EZH2, KMT2B, KMT2C, KMT2D, KMT2E, KMT5A, KMT5B, KMT5C, MECOM, METTL21A, METTL21C, METTL22, NSD1, NSD2, NSD3, PRDM10, PRDM11, PRDM12, PRDM13, PRDM14, PRDM15, PRDM16, PRDM2, PRDM4, PRDM5, PRDM6, PRDM7, PRDM8, PRDM9, SETD1A, SETD1B, SETD2, SETD3, SETD4, SETD5, SETD6, SETDB1, SETDB2, SETMAR, SMYD2, SMYD3, SMYD4, SMYD5, SUV39H1, SUV39H2, VCPKMT, ZNF408

Column: v1.xml-Table_1-Standardized_Name
Genes (11): DOT1L, EEF2KMT, KMT2A, PRDM2, SETD1A, SETD2, SETD7, SETDB1, SETDB2, SMYD2, VCPKMT
